Gene lists read by software from the paper's tables and supplementary files (Rummagene). Names were converted to human gene symbols, whatever the organism studied; row order is not kept.

Genes (8): IL13, IL22, IL5, IL9, MPO, IL4, RNASE3, IL17A
Column: main.nxml--Markers_Median_IQR
Caption: patterns in diffuse CRS, we performed immunohistochemistry for some inflammatory molecules (Fig. 2 and **Table 4**)  Immunohistochemistry analysisECPMPOIFN-γTNF-αIgEIL-4IL-5IL-8IL-9IL-13IL-17IL-22IL-25IL-33

Paper: PMC8080070
